Gene lists read by software from the paper's tables and supplementary files (Rummagene). Names were converted to human gene symbols, whatever the organism studied; row order is not kept.

Genes (281): ABCA2 ABRAXAS1 ACOT9 ACTN4 ADAM8 ADCY9 ADRB2 AGBL3 AHNAK AK5 ALOX5AP ANK3 ANKRD31 ANTXR2 ANXA5 APBA2 APOBEC3D APOBEC3G ARAP2 ARHGAP10 ARHGAP18 ARHGEF18 ARID5B ATP2B4 AUTS2 B4GALT5 BCL9 BEND5 BMERB1 BMPR1A BZW2 CACNB3 CCDC102B CCL5 CCNE1 CCR3 CCR4 CD300A CD58 CD68 CDH1 CDNF CEP68 CHEK1 CHKA CHML CHMP7 CHN1 CLCF1 CLDND1 CLIC1 CLSTN3 CMIP CNN3 COTL1 CRIM1 CRTC3 CST7 CTNNA1 CYP2J2 CYTH3 DCBLD1 DCBLD2 DEPDC7 DGKH DNAJC1 DSC1 DUSP10 DUSP2 DUSP4 EDAR EDARADD ENPP2 ENTPD1 EOMES EPHA4 ERN1 F2R FADS3 FAM117B FAM53B FAS FASLG FCER1G FHIP2A FLNB FOSL2 FTH1 GAL3ST4 GALM GALNT10 GALNT3 GATM GBP5 GCNT1 GFPT2 GGA2 GIPC3 GJB6 GLCCI1 GLUL GNAI1 GNAO1 GNLY GPR15 GPR183 GPRIN3 GZMA GZMK HAVCR1 HLA-DOA HMGB3 IGF1R IGSF9B IL2RB IL6ST IL9R IRF4 ITGB1 JOSD1 KCNQ5 KLRD1 KLRF1 KPNA2 KRT72 KRT73 KRTAP5-2 LDHB LEF1 LGALS1 LGMN LIMK1 LMO7 LRIG1 LRP8 LRRN1 MAF MAL MAN1A1 MAP3K1 MAP3K20 MAP3K5 MATK MBOAT1 MCOLN2 MEST METRNL MICAL2 MLXIP MXD4 MXRA7 MYBL1 MYO1C MYO1F MYO5A NBEA NBEAL2 NCAPH NELL2 NETO2 NIBAN1 NOG NPC1 NR4A3 NRCAM NUCB2 OCRL OGDH OLFM2 OSBPL3 OSBPL5 OSBPL7 P2RY8 PAK1 PAM PARP8 PDK1 PEA15 PELI1 PHACTR2 PI4K2A PIK3AP1 PIK3R3 PIM2 PITPNM2 PLEKHA5 PLXND1 PMAIP1 PPFIBP2 PPP2R2B PRDM1 PRKAR1B PRR5L PTGDR PTK2 PTPN22 PTPRK PTPRM PYHIN1 RAB27A RAB27B RASGEF1A RASGRP2 RBM11 RDX RGMB RGS2 RNF166 RNF19A RORA S1PR5 SCD5 SDK2 SELL SELP SESN3 SFXN1 SGTB SH2D2A SLAMF1 SLAMF7 SLC1A4 SLC27A2 SLC40A1 SLC4A4 SLC6A6 SLC7A8 SLFN11 SLFN12L SOX13 ST6GALNAC2 ST7 ST8SIA1 STK3 STOM STXBP1 SULT1B1 SV2A SYNE1 SYNE2 SYTL2 SYTL3 TAF4B TARBP1 TARP TBC1D2B TBKBP1 TBX21 TENT5C TGFB1 TGFBI TGFBR3 THBS1 TIGIT TIMD4 TMEM220 TNFRSF10D TNFRSF1B TNIP3 TOX TPRG1 TPST1 TSHZ2 TSPAN18 UBE2E2 UEVLD USP46 USP53 WEE1 WIPI1 WNT7A YARS1 YPEL1 ZC3H12D ZEB2 ZFYVE28 ZNF135 ZNF540 ZNF563 ZSCAN23 ZSWIM1
Column: koni-07-05-1426423-s003.xlsx-Sheet1-Patients
Caption: 2017ONCOIMM0008R1-s04.xlsx

Paper: PMC5927537
